Paper: PMC9485160 (part 1 of 2)
Gene lists read by software from the paper's tables and supplementary files (Rummagene). Names were converted to human gene symbols, whatever the organism studied; row order is not kept.

Column: 42003_2022_3938_MOESM12_ESM.xlsx-concat_5h_subtypes_updated_Stat-Unnamed_0
Caption: macrophages and T cells to muscle and is required for muscle regeneration45,46 (Supplementary Data **10**)  Supplementary Data 10
Genes (1017): BTBD9, PCOLCE, GAS7, CMYA5, ZNF385B, ARL15, GBX1, ATRNL1, TRIM55, CLSTN2, SMARCA2, USP54, SLC25A13, FOXP1, ATP8A1, PHACTR3, STAG1, TMEM178B, DDX17, COL21A1, MT-CO1, PPP1R3C, AUTS2, PRKG1, ARHGAP6, HBA1, EVI5, RAB11FIP3, DRC8, SESN1, NREP, DOK5, FBXL17, SSPN, LMOD1, FGGY, FILIP1, ABCC9, MVB12B, ABCA5, MEGF10, JPH2, MBD5, UQCRQ, DAB2IP, SH3BP5, RPL4, HECTD4, SLC9C1, CD44, TSHZ2, CD99, LIMA1, APOD, GSK3B, AFF3, STAU2, TMEFF2, C10orf71, SH3PXD2A, RSRP1, ABCC4, ATG14, FLT1, KIAA1217, YAP1, SYTL3, TNS3, UTRN, MSI2, CSNK1A1, AKAP6, NFIB, RHOT1, FRY, NEO1, HSPB3, MBNL1, ZNF462, ZEB1, RFX7, ATOSA, COL14A1, PRKCQ, NSD1, KANTR, MYO5A, NAA50, TNPO1, SETBP1, SH3RF2, SASH1, PAM, FSD2, SLC20A2, UPK3B, SAMD4A, PGM5, CAST, BABAM2, HBB, GALNT17, HBA2, WIPF3, PPDPFL, TRIO, CLCN5, LMCD1, TMEM38B, MTSS1, CFH, KLHL24, SLC25A12, PPARGC1A, ENAH, DENND1A, DES, LNPK, UNC13B, DHFR, USP9Y, SMYD3, COL4A3, ADCY2, DOCK10, RIF1, CAB39, PPP2R5C, NEK10, ANXA2, NAALADL2, NRAP, TCEA3, CTBP2, VPS8, SF3A3, SLC49A4, AGAP1, NFAT5, USP34, CPEB3, COMMD10, PKP4, TUT4, RBM20, CDK6, DGKD, AHNAK, BCL2, TNNC1, CDC42BPA, UNC13C, PLPP1, GYS1, ABCG1, ESYT2, R3HDM2, HIPK3, CREB5, IGFBP7, OSBPL7, FRAS1, LNPEP, UCKL1, TMEM65, ATP2A2, ZFAND3, FHOD3, KIF1B, ZFPM2, DIP2A, PTPRG, RABGAP1L, DYSF, MAP3K20, PLXNA2, CEP85L, TPT1, G3BP2, FBXO32, SPAG17, SLC27A1, CXCL12, MICAL3, ANKRD2, CHSY3, ZNF721, DHRS7B, GAS2, TXNIP, ZHX2, SCAPER, PGM1, RASGEF1B, VGLL4, MYH8, SEMA6C, TPM3, CCDC39, TCF4, SUPT3H, NDFIP1, ABHD3, ARB2A, DUSP1, PFKM, ERBB4, HERC1, PHKB, CTNNA3, RUNX1, CAPN3, WDR59, NOVA1, USP13, PRRX1, RNF150, MTUS1, INO80D, CALD1, VPS54, MT1X, PYGM, MYOM1, ABCA1, OGT, ANKS1B, CDH4, TCAP, MCTP1, MYH7B, CLASP2, ZXDC, RERE, CYP4Z1, CRTC3, SLC9A9, PDLIM3, ENPEP, UBR5, MED14, TMEM131L, GHR, ROCK2, MYH4, LRRC3B, COL4A5, NCOA3, GAPDH, GALNTL6, ARPP21, TBX15, QKI, HS3ST1, FOXN3, FNDC3B, PCNT, PPARGC1B, EGFR, TIAM2, AKAP13, ANKRD10, PDE4B, MRTFB, SIK2, N4BP2L2, MYBPC1, DENND5B, PIK3R3, CHCHD3, ZNF609, G0S2, STRN3, SAR1B, ATP1B1, NEDD4L, PTPN3, OSER1, AHCYL2, NES, TPM2, CAVIN4, IQGAP1, KALRN, SMPX, INPP4B, OSBPL8, CADPS, MT-CYB, NRP1, PRMT7, TRIM7, JUNB, MYL1, SLC2A4, ARID5B, RYR1, MYF6, FOSB, MYLK4, GPAM, PDZD2, NR3C2, MYOZ1, REEP1, ARHGAP24, ANK3, TNNT1, RALGAPA2, MYH3, FOS, RHOBTB1, SYNE1, RPLP1, ANKRD1, STAT5B, YPEL1, EEPD1, EEF2, EGR1, BNC2, ACOT11, KCNIP4, MT-CO2, ACTC1, GREB1L, KY, GRB10, RIC3, MYOZ3, KREMEN1, RPL37A, MYH7, SYNC, MBNL2, LRRTM4, AGBL1, RPS15, COL1A2, GTF2I, VPS13B, EMCN, CASZ1, KIAA1671, GPC4, SPATS2L, SETX, ANO6, MYL6, IGSF21, JARID2, CLTCL1, MED13L, PICALM, NKAIN3, KMT2C, FGF13, PLPP3, PKM, INSR, JPH1, GADL1, SLC38A1, LARP4B, HFM1, TMEM108, ROBO2, FAM13C, CLIC5, PPM1L, PLCL1, FAM110B, JAZF1, CAMKMT, XPO4, TMLHE, WDR70, MYL2, MAST2, TMEM120B, HACD1, MAMDC2, SLC38A2, ANKRD36, PDZRN3, MT-ND3, DACH1, CMSS1, ACADVL, ZBTB20, NEXN, LRP1B, AR, SSBP2, FKBP5, VSIG10, IMMP2L, ZNF556, FRZB, MYOC, ACSS3, TBL1XR1, REV3L, SLC25A36, CST3, TMEM117, CACNA2D3, UACA, KDM4C, UBE2E2, ZHX3, CD38, RAPGEF1, EXOC6, OPTN, CLCN1, KDM2A, SH2D1B, BCL6, BMPR1A, GREM2, TMT1A, KLF12, STIM1, LDB3, KLHL41, ECHDC2, TMEM233, OARD1, MT-ATP6, RORA, MICU1, CACNB1, MME, DNAJB1, TPM1, MCU, CKM, CRYAB, ENOX2, PXDNL, PRKAA2, SLC22A3, EPS15, IL32, ANGPTL2, PATJ, ZNF638, EHBP1L1, FCHSD2, SLC1A7, MB, ALPK3, PDE4D, NSMCE2, PJA2, EGF, CD36, EEF1A1, EPC1, ACHE, ALDOA, FHIP1A, RCSD1, MITF, ABCC5, USP25, AKAP9, SACS, SYNPO2, LCOR, GADD45G, RCAN2, SEC14L1, CSRP3, TACC2, CADM2, CPEB4, EYA1, LAMA4, GLG1, DENND4A, AMOTL1, ARHGAP10, PPP6R3, OSBPL6, PRR16, PAK1, TP63, SOBP, CHD2, CLIP1, RPL13, SLCO5A1, BLCAP, AAK1, SUGCT, POGZ, CPLANE1, FHL1, ATP1A2, NR4A1, DIAPH2, SORBS1, WWOX, MT2A, PLAGL1, HDAC9, MT-ND5, COX7C, UBE2E1, TNRC6B, ADAMTSL4, DPF3, SIRT2, NOX4, B4GALNT3, PCSK6, SYPL2, DOCK9, KLF13, BRWD1, PPP2R3B, CCDC80, KCNQ5, LAMB1, ARID1B, ENOX1, RPS6KA3, KTN1, BACH2, NFIA, TMCC1, PDLIM5, TCERG1, LTBP1, A2M, CUX1, ATP2B2, MT-ND2, FRMD4B, MACF1, DNAAF9, PKIA, ANKRD23, HIBCH, MLIP, PKD1, MYOM3, NOS1, IRF2BP2, RTN4, ZNF385D, RPS6KA2, MYL3, PRKN, JUN, DCLK1, CYP4X1, MAP2K5, ADCY9, RSU1, PITPNC1, RICTOR, USP24, TLL1, ATG10, IGFBP6, CD74, CADM1, VPS13C, MAGI1, ANGPT1, MYPN, PALMD, ANKRD28, MAP2K3, MEF2D, CA3, CEP350, NKTR, ELF2, TNNC2, GPC6, MYO1E, MYH1, TRAK1, ATXN1, MYCBP2, ATP2B4, FTH1, LMO7, RRAD, UBE3A, LRRFIP1, ZNF106, CAP2, CTDSPL, TBC1D5, EXOC6B, PDE4DIP, LRRTM3, SLN, COL3A1, PRKAG3, GPHN, DAPK2, UBC, ATP9B, CBFA2T2, RASGRP3, MYL6B, PLIN5, ITGB6, PARD3, SLC16A10, SNTB1, HMBOX1, TRIM63, MAOB, RPL35, DIPK1A, PAFAH1B1, RBMS3, MYLK3, MT-CO3, LDB2, LPP, AMPD1, AAMDC, HSPB8, TRDN, ZFP36L1, TNNT3, BCAT2, NCAM1, SBF2, ABLIM1, CEP128, SLC36A2, GPATCH8, NR3C1, PDGFC, AOPEP, ABI3BP, S100A4, PHTF2, PDK4, GALNT2, CDKAL1, NFIC, ANK2, CYP4B1, TNK2, COLQ, PARD3B, OBSCN, CACNA1S, SOS1, ADAMTS19, RC3H1, UBE2H, SSH2, PPP1R12B, DTNA, APOBEC2, PLXDC2, RNF144B, R3HDM1, TTC17, FBXW7, MNAT1, SLC8A3, TNNI2, RPS24, ZBTB16, UBAC2, SUN1, RBFOX1, SPIDR, ARHGAP28, TUBA1A, MBP, APBB2, RPL41, ZNF704, PEBP4, ARHGEF7, MED12L, SGCG, SVIL, CEP112, PPP1R3A, COL1A1, PPARA, CFD, RPS23, ABCA6, EPHB1, MCC, RALGAPA1, KIF13A, GAB1, ABLIM3, CDH18, SNX1, RBFOX2, ALDH1A2, CHD9, SLC12A2, ESRRG, GTF2IRD1, KLHL31, CELF2, MAP4, KCNMA1, NT5C2, B3GALT1, BEST3, PCMTD1, GRK5, DLG2, UTY, DENND2C, AIG1, FZD4, COX7A1, MYBPC2, TNRC6A, ROR1, ITFG1, KCTD8, CPED1, PREX2, RBM24, LARGE1, LRBA, MLXIPL, PHKG1, SRSF11, GRID1, SUMF1, PDXDC1, ADAMTS9, STK32B, PTPN14, KAT2B, MYOT, COX6A2, TRIM38, MT-ND1, RBMS1, ATP6V0A1, DST, MEF2A, ASTN2, CAMK2G, MECOM, BAZ2B, FHIT, SOS2, DNMT3A, TEAD1, PTPRQ, ARGLU1, SLMAP, PLCL2, MYLK2, HIVEP2, KANK1, TPD52, SLF2, MEF2C, WNK2, RREB1, MLF1, ADAMTSL1, RNF145, LIFR, HSPB6, CACNG1, PPP3CA, MPP7, FAF1, TRIM54, ENTREP1, KBTBD12, EXOC4, PALLD, DMD, USP6, COG5, DIP2C, UBE2D1, SOD2, THRB, TMEM245, LUC7L3, RAF1, MYO18B, NKAIN2, CDK13, CACNA2D1, ASH1L, CKMT2, TBC1D4, PER1, UBE2G1, ZNF302, ATP1B4, AGL, NCALD, CALM1, ESR1, SLC2A5, ANKRD11, RPL11, LAMA2, PPP2R3A, NEB, DOCK5, FBXL4, ZBTB7C, PFKFB1, SSBP3, ARHGAP26, AFAP1L1, KCND2, UBAP2, NCOR2, SPPL3, MACROD2, HSPB7, NCOA1, STARD13, MT-ND4, PER3, TMEM131, PLA2G4C, ERBIN, FBP2, CAMK2A, SCN7A, HMCN2, ILRUN, TBC1D1, AUH, CASQ1, TNNI1, FAM13A, DCN, TPD52L1, MYOM2, MIB1, MARCHF1, NXN, RAB10, TTC28, CDR2, MSS51, MAPRE2, TXLNB, TLE4, MAPT, CAMK2B, ZNF91, PAX7, PFKFB3, PLCB1, TNIK, GBE1, FYCO1, SLC7A2, FOXP2, SRSF4, DCAF6, FANCC, TTLL11, RCOR3, PADI2, ADAM23, ACTN2, PHKA1, C1orf21, LGR5, TENM3, CLASP1, PRUNE2, MYL11, ANKH, RPL3L, ATP2A1, TULP4, GLUL, PCYOX1, RAD51B, ASAH1, COQ8A, GPD2, SPTB, ACTA1, VPS13A, S100A6, EYA4, DLC1, RETREG1, TRAPPC9, SCN4A, RIN2, COL4A4, CASQ2, PPFIBP1, SPARCL1, SNED1, COBL, STRIP2, PDE7B, HSPB1, FOXO3, MAP4K3, PDE8A, NPHP1, SGMS1, ABCA10, TENT2, TET1, ATG7, FRYL, MYO9A, SCARB2, UBR3, GNAQ, BIRC6, SPTBN1, LAMC1, ALPK2, HS3ST5, RAB30, ARHGEF12, SLC24A3, MAML2, HSPG2, SLC25A42, ASB15, CECR2, SGCD, CRIM1, CAMK2D, APCDD1, TLN2, HDAC4, EBF1, CDH13, SNRNP70, TMEM182, FMNL2, ANO5, TOMM7, SLC38A4, DDX5, CARNS1, FXR1, LIMCH1, SOX6, CXCL14, EIF4E2, CDK14, GGT7, USP32, FNDC3A, TTN, PEAK1, XIRP2, PLCE1, ART3, DLG1, FBXO40, TTC3, STK3, ANKRD12, MYH2, TTC7B, OSBPL9, FGD4, BCAS3, SRL, PTPRM, KLHL29, PTP4A3, RPS2, FBXL7, SFMBT2, SLC26A3, ANK1, LINGO1, BIN1, LRRFIP2, RYR3, FLRT2, SMAD3, FN1, DOCK4, GPI, PCDH9, CAND2, FILIP1L, ABLIM2, FER, IGFBP5, WSB1, TMEM59L, LGALS1, ACYP2, MAMSTR, LMOD2, PPP1R27, PDLIM7

Column: 42003_2022_3938_MOESM11_ESM.xlsx-Type_IIa_Fibers-The_following_is_Seurat_Findallmarkers_analysis_of_genes_upregulated_in_Type_IIa_fibers_relative_to_all_other_myofiber_subclusters; 42003_2022_3938_MOESM11_ESM.xlsx-Type_IIa_Fibers-Unnamed_9
Caption: healthy controls, identifying 28 distinct cell types in VL muscle (Fig. 7a, Supplementary Data **9**)  Supplementary Data 9
Genes (428): MLF1, TTLL11, SPATS2L, TBC1D19, C1orf21, TNKS2, FGF13, G0S2, DAG1, WDPCP, CAPN3, SNX1, MYO18B, PRKAG3, SLC24A3, EXOC6B, RERE, NPHP1, PFKM, BEST3, BMPR1A, SLC36A2, FAF1, SYTL3, USP53, ZEB1, REV3L, RHOBTB1, CTNNA3, EGF, DTNA, ECPAS, WWOX, ABCA5, GPATCH8, DAB2IP, UBE2E2, MBD5, ANK1, ZFAND3, DPYD, RTN2, PNISR, TCF12, ANKRD12, MED13L, UPK3B, SGCA, CMSS1, ANK3, NBPF1, MYL1, BACH1, PRKCQ, TPM1, TMEM117, LARGE1, TRDN, RBMX, NOS1, MBNL1, SCN4A, SMTNL2, DDX5, OGT, COL4A4, RBFOX2, ST3GAL3, GLG1, STAG1, FILIP1L, PLCL2, UACA, FNBP4, TNIK, RCOR3, KCNQ5, ANO6, MYPN, NEDD4, ART3, ROBO1, NSMCE2, ASB11, NDRG2, FBXL17, ECHDC2, USP15, LDB3, PATJ, PRKAA2, ARHGAP6, FKBP5, ADK, UBAP2, MTUS1, EIF4E2, SESN1, SSBP2, MAPRE2, PTPN14, SOBP, N4BP2L2, GTF2I, TTN, NCALD, ENTREP1, RAB10, JMJD1C, PLCD4, PRKG1, CMYA5, DRC8, MYOT, NSF, MNAT1, CEP85L, KIAA1217, ASPH, PRR16, CHD2, EIF2B3, SPTB, LRP4, CACNA2D1, ANKRD23, SRSF11, DIAPH2, NREP, OSBPL7, KANSL1L, AMPD1, PLCB1, ZNF638, PICALM, PPP2R3A, PEBP4, GGT7, PARD3, KIF1B, TMEM38A, ACYP2, ANO5, MSI2, HDAC4, ATP1A2, MEF2C, NXN, GPI, ITFG1, SLC2A4, TTC17, TNRC6C, SEMA6C, PHF20, CECR2, JPH2, ATRNL1, SMAD3, BTBD9, FHL1, MAP4K3, MSS51, ZBTB16, AKAP9, RICTOR, ATP1B1, DAB1, TMED4, CLASP1, RBMS3, ANKRD10, DNAJB1, FBXO32, SH3RF2, GBE1, RBM6, NIBAN1, EYA4, EXOC4, NCOA3, KTN1, CHSY3, ARHGAP10, TRAPPC9, DEPTOR, PFKFB1, SMYD3, PDLIM5, PDE4DIP, MAP4, TNRC6B, TECR, DST, HDAC9, OSBPL9, FHL3, SYPL2, PPP1R3A, PDE4D, MACROD2, MAT2A, UBR3, INO80D, DENND5B, RPL3L, RORA, HIBCH, MFSD11, TUT4, PDLIM7, ARGLU1, PHKB, TRIM54, PPP1R12B, ASB15, CACNB1, MRTFB, OBSCN, ELF2, TMEM182, NEXN, SLC29A2, BCAS3, FSD2, PALLD, PCBP2, PPP1R3C, TACC2, CAP2, GAB1, CACNG1, MYH2, GPATCH2L, JPH1, TRIO, CUX1, RAB7A, CLTCL1, AOPEP, KMT2C, SNED1, GPHN, STIM1, LCOR, FOXP2, ATP2B2, CAMK2D, CUTC, PILRB, DNMT3A, LRRTM3, COMMD10, DLG2, MIB1, PDZRN3, CADM2, SOX6, AGBL1, AGL, SAMD4A, LIMCH1, MYOZ3, SFMBT2, KIF13A, TNRC6A, SLC7A2, SLC25A12, LNPEP, RIF1, SLC26A3, RNF150, GPD2, ANAPC16, IGFBP5, EHBP1L1, PLCL1, MLIP, LUC7L3, PTPRG, CDH13, NEO1, ADAMTS19, ITGB6, DOK5, RBM39, PPARGC1B, MAMSTR, KMT2E, MYH3, EIF4G3, DPF3, ANKS1B, TXNIP, TRIM63, PLXDC2, ZBTB20, MSRB3, IMMP2L, PRSS23, CPED1, CAMK2B, ARID1B, SGCG, TMEM233, KLHL29, ATXN1, SLC16A10, ATRX, STAC3, PRKN, RBM24, COL4A3, UBE2G1, RALGAPA2, AVIL, RNF144B, TNNT3, ANKRD17, PPP6R3, ATP2A1, NEB, LPP, SEMA3C, CDK13, NR3C1, PER3, AFF1, AHCYL1, ITGA7, MYBPC1, KDM2A, CACNA1S, MN1, EPS15, ANGPT1, UNC13B, MAPT, FOXO1, PTPRM, PHKG1, ASH1L, LRRFIP2, SGCD, VCL, PGM1, TBC1D5, RABEP1, HOMER1, PDK4, KAT6B, RETREG1, CHD9, USP34, MED13, PBX1, SETBP1, ZFPM2, MYLK4, DYSF, DGKD, BSG, PCYOX1, FBXO34, GHR, RTN4, IGFN1, DDX17, MACROD1, SOS2, NSD1, RPS6KA3, RC3H1, INSR, PDLIM3, DENND2C, SDCCAG8, OSBPL6, MAST2, AKAP6, PPP3CA, ABLIM2, YPEL2, TBC1D4, PYGM, EGFR, SRL, MTSS1, ADCY2, ERBB4, HECTD1, RYR1, CDKAL1, ACACB, PCMTD1, MEF2A, ANK2, BIRC6, ASB5, FHIT, SVIL, PHKA1, TMEM38B, TRPS1, SSH2, RBFOX1, TMCC1, SUN1, DMD, MYO9A, TMBIM6, NPAS3, PPARGC1A, BCL6, PHTF2, MYBPC2, VWA8, LINGO1, UBR2, RFX7, NFIA, RASGEF1B, IKBKB, KLHL31, ASB2, CASQ1, SNTB1, LIMA1

Column: 42003_2022_3938_MOESM11_ESM.xlsx-Type_IIx_Fibers-Unnamed_9
Caption: healthy controls, identifying 28 distinct cell types in VL muscle (Fig. 7a, Supplementary Data **9**)  Supplementary Data 9
Genes (360): TMEM233, RC3H1, EYA4, PGM1, SON, TMED4, ROBO1, R3HDM1, MNAT1, ABCA10, TACC2, FHIT, BCAS2, FBP2, ABCC9, ANKS1B, DYSF, GPD2, BNC2, FBXO32, CPED1, EGF, RNF150, ECPAS, ATXN1, ATP2A1, GPHN, DENND2C, PDZD2, RBM24, CEP85L, GBE1, MBNL1, SLC24A3, PRKG1, MBD5, DDX5, USP53, TNPO1, ZHX2, LRRC3B, EXOC4, EPS15, PPP3CA, PTPRG, UNC13B, NCOA3, NAALADL2, SLC16A10, AGL, PDE4D, RHOBTB1, FILIP1L, RBFOX1, KMT2C, DPYD, LRP4, COL4A4, ZFPM2, KLHL29, HNRNPH1, SCAPER, PLCD4, NRDC, PDLIM3, MYH4, USP15, RABEP1, RALGAPA1, TMOD1, SCAF11, IMMP2L, MYOM2, SAR1B, KIF1B, ZRANB2, DTNA, ENOX1, MAPRE2, ANK3, RYR1, ELF2, MED14, CARNS1, MLXIP, ARHGAP10, FNBP4, ENTREP1, FOXP2, ITFG1, PAK1, PNISR, INO80D, ZNF438, LPIN1, PHKB, HECTD2, VCL, PHKG1, TNRC6B, PPP2R3A, CTNNA3, TRDN, LMOD1, ANO6, GADL1, MIB1, SGCD, LDLRAD4, SLC29A2, KIAA1217, TBC1D4, OBSCN, USP34, FBXO34, TXNL1, MTDH, ATRNL1, ZBTB16, MYOM1, NIPBL, CLCN1, PHTF2, ASB2, DAPK2, HNRNPDL, THSD4, TRIM54, BACH2, ANKRD23, PIR, NCALD, ABLIM2, BMPR1A, UACA, ATP1A2, SLC36A2, PTBP2, SH2D1B, SH3RF2, ITGB6, MYLK2, CACNB1, TMEM182, MYPN, ZNF280D, DEPTOR, DDX17, SPTB, MLIP, SLC25A12, OSBPL7, SOX6, UBE2G1, ZFAND3, CHSY3, ANK2, SLC7A2, TULP4, GLG1, MED13L, WDPCP, TTC3, DIAPH2, TCF4, WWOX, TNKS2, MITF, SCN4A, AVL9, PDLIM5, ASPH, MSRB3, NFIA, TMCC1, ASIC2, CDH13, ARHGAP6, SETBP1, PPP1R3C, MYLK4, TNIK, PDZRN3, TP63, CAP2, NEXN, ABCA6, STK3, PATJ, SRSF5, TTC17, ACACB, TTLL7, PCYOX1, CAPN3, EHBP1L1, TUT4, AFF1, MLF1, CECR2, PFKFB1, BCL2, NPHP1, PAFAH1B1, PIK3CB, TBC1D1, CRTC3, LRRFIP2, VPS13A, PRKAG3, PLCL2, SYPL2, PARD3, GPI, ANKRD12, CPEB4, TMEM117, ADCY2, ATP2B2, NSF, SNX1, UBE2E2, LIMCH1, ARMC8, BACH1, FGF13, RCOR3, SESN1, PLCB1, MED13, HDAC9, CMYA5, AMPD1, CACNG1, CEP350, CADM2, MEF2A, ANO5, CACNA2D1, GREM2, CAB39, CDKAL1, CACNA1S, LUC7L3, SLC22A3, HOMER1, WNK2, DPH6, EIF4G3, CLIP1, MYH1, MAST2, SAMD4A, PRR16, CLTCL1, CALCOCO1, RBFOX2, DMD, KCNQ5, MYO9A, TDRD3, NPAS3, TTN, C1orf21, ZBTB20, TBL1XR1, VTI1A, JMJD1C, MKLN1, NRIP1, ASH1L, NEDD4, NEO1, HNRNPM, NXN, PDE4DIP, RPS6KA3, FAM168A, KLHL31, MAP4, PFKFB3, RBM39, CD38, RNPC3, RCSD1, FBXL17, PEBP4, NOS1, ERBB4, TNNT3, RORA, ART3, PPP6R3, KTN1, AAK1, LRRTM3, GGT7, N4BP2L2, PICALM, PPM1L, TECR, TBC1D5, FKBP5, SNED1, ARID1B, PFKM, PLCL1, ASB15, UBE2B, HERC2, MSS51, MACROD2, CASQ1, SRRM2, PRKN, FSD2, SOS2, FILIP1, SLC2A4, EGFR, MYCBP2, CHD9, PLXDC2, G0S2, HSF4, DST, CMSS1, MAPT, PHKA1, MEF2C, PPP1R3A, STIM1, MAP4K3, SIMC1, ABCA5, BEST3, COL4A3, MYBPC2, KBTBD12, RASGEF1B, FRY, UBR2, OSBPL6, AHCYL1, CACNA2D3, CEP85, GPATCH8, SLIT2, SCARB2, EIF4E2, RPL3L, AKAP9, UBR3, GHR, CHD2, PALMD, STAG1, ITGA7, CLIC5, RETREG1

Column: 42003_2022_3938_MOESM11_ESM.xlsx-Type_I_Fibers-Unnamed_9
Caption: healthy controls, identifying 28 distinct cell types in VL muscle (Fig. 7a, Supplementary Data **9**)  Supplementary Data 9
Genes (931): PATJ, STAC3, ABCC9, SVIL, RIPOR2, STRN3, MYPN, USF3, ARB2A, CELF1, TRIM54, ATXN2, ALPK2, ANKRD23, DOCK4, FNDC3A, RASA1, SMYD3, ANGPT1, TCF12, GBE1, KIDINS220, RBM26, USP47, CAND2, TENT2, MBP, DNAJA4, LMBRD1, PLN, SLC2A4, TMEM117, UBE4B, CRYAB, MAPRE2, VPS8, ANO5, PTPRM, RRAD, NDUFS4, TFPI, DMXL1, MYF6, DPYD, FIP1L1, SRPK2, UGP2, SPAG9, TBC1D4, SLMAP, MYL6B, OSBPL8, KIAA1217, TLE4, FOCAD, DAB2IP, UTY, CBLB, IL17D, PCMTD1, MLIP, UPF3A, C1orf21, MAP4, CRIM1, ACADM, EXOC6, U2SURP, TCF4, NSF, TRIO, GSK3B, GPATCH8, REEP1, MYLK2, SSBP2, GAREM1, ABLIM2, ETFA, SETD5, ACAT1, BEST3, CREBBP, ACSS3, JPH1, PPP6R3, ZNF644, SCML1, ACSL3, BTG2, TIAM2, SMG1, TDRD3, RBMX, NSMCE2, WNK1, AMOTL1, ZFHX3, MAN1A2, LMOD2, MAP4K3, DNM1L, UCKL1, KLF12, FILIP1L, ICE2, HMGB1, VPS13C, MORF4L2, SCMH1, LRRTM3, RPS6KA5, ENPEP, AGTPBP1, SRRM1, NFX1, PRRC2B, TGFBR3, TFDP2, SLC26A3, STARD13, PRKG1, ITPRID2, HOOK2, ACTG1, MEF2A, FHL2, ARHGEF12, EPHB1, ME2, EIF2B3, MYOM3, ERC1, EPC1, INVS, SPIDR, SCAF11, HERC4, SLC38A2, B4GALNT3, LIMS1, PRKAA2, FOS, DLG1, SOS1, WAC, RNF111, ZNF106, KDM2A, RFX7, RCL1, ELF2, GPD1L, DYRK1A, INSR, ECHDC2, TMEM108, EEA1, PHF21A, SLC38A1, SMC5, TRA2A, HIVEP3, ARID2, HIBADH, UBAC2, ANKRD11, SGCG, CLIP1, PHIP, PPP1R1C, GPT2, UBE2K, JMJD1C, CHCHD3, EIF4G3, RASAL2, ST3GAL3, KCNMA1, LAMA2, ESR1, RASGEF1B, HERC1, AKAP9, ADGRA3, CPED1, CADM1, CLCN1, THEM4, BCKDHB, RBM25, CPEB4, CPEB3, ITPR2, TNIK, HECTD4, LIN52, RYR1, KANSL1, CDH13, ZBTB20, CLSTN2, FILIP1, RBM20, ESRRG, SMG6, SENP7, CHD2, CCPG1, ITFG1, ROCK2, ARHGAP26, B4GALT5, LSM14A, REV3L, PTPRK, DOCK10, DDX5, FLRT2, PPARA, DIP2C, RTN2, WDR70, CLTCL1, EPB41L5, LIMCH1, FBXO40, WIPF3, SIK3, SH3D19, IMMP2L, ANKH, BICC1, SORBS1, NEK1, NFATC3, LRRFIP2, NCAM1, TBC1D8, JARID2, PLCB1, CCSER2, PPM1B, P4HA1, RIF1, MAP4K4, PSMD1, CUX1, ABCA1, SESN1, PRP4K, ELP4, MAP2K5, ECPAS, NEXN, CYTH1, TACC2, NEB, ALPK3, TNNC1, ACHE, PTPRQ, PALMD, NBAS, ABCC5, MALT1, PDE8A, INPP4B, SEMA6C, MYOT, CA3, B3GALNT2, ABHD2, TMCC1, FCHSD2, USP32, UBE2R2, SLC19A2, USP13, PTPN14, RALGAPA1, IFRD1, WBP4, UBE2G1, LDB3, FNDC3B, PPP2R3A, NNT, DAPK2, ATP2A2, WNK2, TBC1D19, HDAC4, LPL, PARD3B, CDK5RAP2, NXN, SMAD3, NFIA, RASGRP3, SPOCK1, USP28, ACSS2, KAT2B, TRDN, FGGY, CSRP3, PPM1K, RBM6, ACSL1, PTK2, NCOR1, PBX1, ATE1, ADHFE1, GAS2, KMT2C, MAP3K2, SMPX, AVL9, NEO1, FOXO3, UBR3, ATOSA, AAK1, ZBTB38, GTF2IRD1, NRP1, STAU1, SLC8A3, CSNK1A1, MICU1, CRADD, CASZ1, MED13L, CD36, CEP128, VEZT, OARD1, TNS3, ANK3, CD44, CKMT2, UBE2D3, MAPT, ACTN2, ZFYVE16, APBB2, CAMKMT, PROX1, EYA3, TMEM245, PDE11A, DGLUCY, SYN3, MAP3K20, HS3ST5, NREP, TECRL, MYL2, FAM78B, MBNL1, PCM1, PDE7A, MACF1, UBE2B, DGKD, USP54, NF1, SQSTM1, VEGFA, PRKN, FAM13C, PARD3, TAOK1, HADHB, SBK1, TAF1D, AIG1, AKAP6, SPOP, KTN1, RNF115, KALRN, USP9Y, TENM3, DIAPH1, ANKRD2, ATF7IP, BMPR1A, LMCD1, PPARGC1A, UBA2, MITF, ZRANB2, TRAK1, SSBP3, PDE4B, KMT2E, RERE, MAOB, ANKRD28, UBE3A, MAMSTR, ATP1B1, PTPN3, DLG2, KIAA1328, MED13, LMO7, SEC61A1, ZNF91, STAG1, TXNIP, MRTFB, PPP6R2, NR3C2, SMTNL1, GBF1, CREB5, KREMEN1, RBFOX1, PDSS2, KDM6A, FSD2, FEZ2, HSPB7, TMEM63B, SNRNP70, USP15, ENAH, PCBP2, ARFGEF2, TUT4, TNNT1, SAMD4A, INO80D, CASQ2, RALGAPA2, AFG2A, TNRC6A, MAST2, MYL12A, ZNF721, RBPJ, OSBPL9, ACYP2, TNPO1, RICTOR, CORO6, MEF2C, HIPK3, DYM, GOLGA4, SLC36A2, CADM2, R3HDM2, PPP2R5A, XRRA1, MYOM2, SYNPO2, CEP350, MBNL2, TPM3, ATP11B, RTN4, SELENOP, SON, XIRP2, IBTK, FAF1, ADCY9, VPS54, FHIP1A, DNAAF9, PGM5, PEBP4, CLIP4, CYSTM1, VPS13A, ADAMTS9, NKTR, NAA50, SLC16A1, SIRT2, DST, FLNC, FSTL1, HIVEP2, ITGB6, VPS13B, MYO9A, LINGO1, SUMF1, LUC7L3, ZEB1, MON2, ANKUB1, EXOG, LAMC1, SLCO5A1, PFKFB2, CDIN1, SLC25A42, VWA8, CFH, STAU2, RB1CC1, SSH2, PAFAH1B1, SETX, PILRB, CDR2, ABHD18, TAF15, MGST3, PAM, TBCK, RCOR3, JAZF1, HECTD1, COG5, G3BP2, TMT1A, KIF13A, BABAM2, RBM24, STK3, TNRC6B, RBM39, FGD4, SLC9D1, GAB1, EXOC6B, ATP9B, ATG10, PRR16, BCL6, GRB10, COL5A2, FOXP2, ZFR, DIP2B, MAGI1, HELZ, FNIP2, ARID1B, ELF1, TMEM135, TNKS2, LCOR, ANK1, CDC37, CYP2J2, MYH14, ASB5, OBSCN, PDLIM5, NRAP, UACA, BPTF, ZNF292, CAPN3, SCAPER, PDE7B, PDLIM3, ADIPOR2, LRRC2, BICD1, RBMS1, DPH6, LRCH3, CLASP1, CDK8, BAZ2B, N4BP2L2, PDE4DIP, ANKRD12, MAPK8, MICAL3, DOP1A, ZBTB16, DGKZ, TPD52L1, MBD5, ANKRD10, JAK2, PPP1R12B, DTNA, NFAT5, MYO18B, ZHX2, FMNL2, PLCL2, ATP8A1, ATP2C1, ADAMTSL4, RETSAT, ABHD3, CEP112, CTNNA3, TEAD1, CBR4, CCNY, RPS6KA2, FOXP1, LARP4, USP34, SLC49A4, LRP1B, MKLN1, SPTB, PPP1R27, ZNF207, TMEM131, FYCO1, COA1, MLXIPL, PLPP1, ARIH1, UTRN, ATXN1, TP63, PDLIM1, SMYD1, ASAH1, ESRRB, WSB1, PRKCH, POU2F1, CAMK2A, ARIH2, USP6, EGLN1, NKAIN2, MATR3, ATP1B4, HSD17B12, ABCC1, HDAC9, ME1, AUH, SLC29A1, ACSS1, THSD4, HNRNPC, PALLD, ERBIN, SRRM2, WDR37, KANSL1L, ZNF704, EOGT, GLIS3, SOX6, GPHN, MARK3, PHACTR4, HNRNPA2B1, CYB5R1, TMEM131L, SLC4A7, SNX1, PCNT, ZCCHC7, UBE2H, RCAN2, TMEM65, SRL, SLC25A36, SCAF8, TRIM13, SACS, CACNA2D3, SPPL2A, TMEM164, TNNI1, ASH1L, JUNB, THRAP3, OCIAD1, NFIB, TLN2, MYL3, IGF2R, ZRANB3, LARP4B, FBXL17, R3HDM1, CAPN7, PHKB, SDC4, FBXW7, QKI, DPF3, IQGAP1, MLLT10, ZFPM2, UBE2D1, NRDC, CLASP2, GTF2I, LRRC39, MYOM1, KCNQ5, NIPBL, ZNF280D, NCOA1, PDE4D, FAM110B, BRAF, EYA1, ZNF385D, GALNT2, PYGO1, CNOT4, SLC20A2, TSC22D1, UBR2, CACNA2D1, ZNF638, BCL2L13, DRC8, COQ8A, ARID5B, DDX17, ADAMTS19, ESYT2, NT5C2, ZNF385B, MYLK3, MAGI2, SENP6, SEMA3C, CDKAL1, CCN1, CECR2, SPPL3, DDAH1, PREPL, UPK3B, ZNF556, MSI2, LPCAT3, PIAS1, SRSF4, RERG, PCCA, PDK4, ARPP21, MIB1, KLHL24, TRIP10, PPP1R9A, MYO6, COMMD10, SPATS2, COLQ, SGCD, HOMER2, AOPEP, RBFOX2, UBR5, LPP, RYR3, MAML2, ZNF462, CACNA1S, FOXN3, BACH2, AKAP13, RAPGEF2, HSPB1, C10orf71, USO1, SGCA, TRPS1, CD99, SMARCA2, RBM5, CMSS1, RILPL1, THRB, LTBP1, FNBP4, DCAF6, RELL1, ACADVL, KIAA0232, TYW1, NCKAP5, CAMK2D, LYPLAL1, ACOT11, MYOZ2, AFF4, TMEM178B, RETREG1, GABPB2, PPM1H, LAPTM4B, ABLIM1, ZFAND3, RAB3GAP1, PNISR, FHOD3, ANKRD17, KDM4C, TMLHE, BTBD9, LRBA, MNAT1, TBC1D5, UBE2E2, BNC2, FOXJ3, MTMR3, CAT, SLC1A3, TBL1XR1, MYH6, LRRFIP1, TMEM38A, MTSS1, FHL1, BMPR2, PUM1, SYNE1, MYBPC1, PUM2, PRKRIP1, CAP2, EEPD1, TTN, NEK10, TRIM38, EXOC4, XPO4, AHCYL2, FBXO32, PRRX1, CCDC39, BCAS3, USP25, TRAPPC9, LRRC7, MDH1, ATP1A2, ANO6, OGDH, TMEM38B, CEP85L, PACS1, BIRC6, TTC17, FXR1, KLHL31, IL6ST, PRKACB, MAP2K6, ZXDC, ATP2B1, ARFGEF1, MYH7, SAT1, ASB18, LARGE1, BSG, SIK2, MICU2, SF3A3, ATP6V0A1, GIGYF2, TRIM7, CDK14, PPP1R12A, PLIN5, EGR1, ARL6IP5, SNTA1, PPP3CC, VPS13D, CFLAR, PEAK1, RBMS3, CHD9, DIO2, ZNF532, AGBL1, MTFR1, MAT2A, KAT6B, DMD, PRUNE2, HSDL2, LGR5, HDAC8, ZSCAN30, COMMD1, STX8, SLC16A10, L3MBTL4, AHI1, ETFDH, TGFB2, NR3C1, PRKCQ, AMPD1, FBXO11, PRKD3, LRP4, NAALADL2, MTUS1, POGZ, HTT, SBF2, SNED1, NFE2L2, PTPRA, AUTS2, ADCY2, TXLNB, ZNF827, PLA2G4C, KIF1B, ARHGAP24, MYH7B, PSME4, EEFSEC, MCU, TMTC1
